Paper: PMC13804612
Source: Rummagene, which extracts columns of genes from supplementary tables. Genes are given as human symbols even where the study used another organism, and not in the table's order.

Column: v1.xml-Table_1-Unnamed_0
Genes (8): ZEB2 TWIST1 WNT11 LATS2 SOX2 SNAI1 SOX1 TWIST2
